Paper: PMC8405816
Source: Rummagene, which extracts columns of genes from supplementary tables. Genes are given as human symbols even where the study used another organism, and not in the table's order.

Column: 41392_2021_735_MOESM9_ESM.xlsx-Sheet1-Supplementary_Table_8_Small_interfering_RNA_sequences_used_in_this_study
Caption: FLAG-tagged VAV2 expression plasmid (#5**8**)  Supplementary Table 8
Genes (10): MED27, TOR1A, ENTR1, SURF4, XRCC6, SPOUT1, STAT1, VAV2, TOR1B, PTRH1

Column: 41392_2021_735_MOESM5_ESM.xlsx-KYSE150VAV2-IgG-Unnamed_2
Caption: The results indicated that at least 186 proteins might interact with VAV2 (Supplementary Table **S4**)  Supplementary Table 4
Genes (30): RPS4X, IGLL5, DSP, MYH9, HSPA9, KRT9, RPS20, KRT5, MYL6, TUBB, HSPA2, KRT6A, ACTB, TUBA1C, TRIM21, RPL7, TPM3, GAPDH, KRT10, TUFM, DBT, KRT8, KRT14, DLAT, MYL12A, EEF1A1, KRT2, HRNR, RPS16, KRT1

Column: 41392_2021_735_MOESM5_ESM.xlsx-KYSE150VAV2-FLAG-Gene
Caption: The results indicated that at least 186 proteins might interact with VAV2 (Supplementary Table **S4**)  Supplementary Table 4
Genes (207): KRT9, PPP1CC, H2AC12, DPM1, KRT10, HSPA8, RPS8, XPO1, ACTG2, RPL4, DDX39A, HSPD1, RPL24, CORO1C, RPS23, ERLIN1, PDHB, PPP3CC, RPLP2, ERMP1, MT-CO2, RPS10, CTPS1, KRT19, RPS13, RPL26, KRT8, HBD, YBX3, NUCLEOLIN, EEF1G, TPM3, RPL7A, SERPINH1, MIB2, RPS15A, COPA, HNRNPA3, MYL6B, SLC25A6, SEC61A1, RPS5, LIG3, RPS24, TUBB, MYO1B, DLAT, ARF4, H2BC12, ATP2A2, HSD17B12, COXFA4, SAFB, TMEM33, HSPA1B, RIC8A, UBC, RPL11, SLC25A3, HNRNPC, RPL27, RPL7, PHB2, ACTR2, RPA1, COPG1, RPL27A, MYL12A, SLC25A5, ELOB, FAU, TUFM, MYL6, RPL18A, SLC1A5, PARP1, RPL10A, SLC16A1, GAPDH, PPP1R12A, RPL22, H4C1, RPS19, RPL5, RPS20, HSP90AB1, RPL38, ATP1A3, PDHX, ATP5MG, TECR, YBX1, TPM4, RPL13, RPL31, TMPO, HNRNPA1, PRKDC, AHNAK, RPS7, KRT2, FLII, ATAD3C, KDELR2, DBN1, SSBP1, ERH, RPS18, ELOA, STT3A, RPS3, TOMM40, RPL36, SNRPB, RPS3A, XRCC5, MYH9, H1-2, VDAC2, RPS25, TUBB4B, CAPZA1, VAV2, RPS6, ALB, CANX, RPS28, ATP5F1A, RACK1, SLC25A1, KRT18, RPL14, HSPB1, SLC3A2, RPL6, CALM2, KRT5, RPL37A, FLNB, ARL1, KRT1, EMD, ATP5F1B, ACTB, RPS2, ACTR3, ACTG1, MYO1D, BANF1, HNRNPA0, RPL17, SPECC1L, MYO1C, RPS9, LMNB1, TUBAL3, VDAC1, TUBA1B, GRN, HACD3, TMOD3, SURF4, RPS4X, CAPZB, RPN1, VAPA, RPL23, EGFR, H3-5, RAB10, KRT6A, MYH10, RPL10, PKP2, HMGA1, RPL32, CAND1, MAGEA4, TM9SF3, RPL12, RPL35A, LIMA1, ANKRD30B, HRNR, RPS14, LMNA, RPS16, RPL18, TUBB3, LDHA, HNRNPA2B1, HNRNPF, MYH14, GNAT1, SFXN1, IPO7, HACD2, RBMXL1, EEF1A1, GNB1, PLEC, RPS11, TUBA1C, MPRIP, XRCC6, SLC7A5, PDHA1

Column: 41392_2021_735_MOESM5_ESM.xlsx-KYSE30-IgG-Gene
Caption: The results indicated that at least 186 proteins might interact with VAV2 (Supplementary Table **S4**)  Supplementary Table 4
Genes (64): PRDX2, KPRP, KRT5, ACTB, KRT16, MORC1, RPS2, TUBB, EEF2, KRT6A, HSP90AB1, LDHB, KRT9, GAPDH, DSP, HRNR, CDSN, HBA1, KRT14, ILF2, GRN, MYL12A, HSPB1, DSG1, ENO1, RPL11, RPS16, HBD, KRT33B, CASP14, PCDHAC2, TRIM21, PHB2, LSM4, KRT6B, EEF1A1, MYL6, H4C1, F2, AHSG, KRT75, FLG2, SLC3A2, ANXA2, TUBB4B, IGLL5, KRT2, RPL8, RPS15A, VTN, ALB, RPS4Y1, MYH9, TUBA1B, DCD, HCN2, KRT1, ATP5F1D, HSPA2, DLST, SERPINC1, RPS3, SLC25A5, KRT10

Column: 41392_2021_735_MOESM5_ESM.xlsx-KYSE30_VAV2-Gene
Caption: The results indicated that at least 186 proteins might interact with VAV2 (Supplementary Table **S4**)  Supplementary Table 4
Genes (228): CLTC, EEF1A1, NSUN2, RPS9, TUFM, PSMD6, CCT6A, FARSA, RAB2A, EIF3F, KRT16, HSP90B1, RPL8, ATP5F1B, KRT6A, WDR1, CFL1, LMNA, KRT2, COL1A1, RPS15, RPLP0, RPL23, HSPA9, RPS16, RPS19, NRDC, ALB, HSP90AB1, PGD, XRCC5, IARS1, YBX1, PFKP, HSPA1B, MCM2, TECR, AHSG, HSPH1, UQCRC2, OCIAD2, PPIE, UBC, RPL10A, PKM, ATP5F1A, LDHA, SLC1A5, EPRS1, H4C1, SLC7A5, ELOA, KRT8, HNRNPK, CDK1, EIF2S2, ACTB, PFN2, EEF2, DARS1, FEN1, RPL4, SLC25A5, SFPQ, TMED10, FASN, ITGA6, VARS1, HSPA5, YWHAZ, EIF4A1, GLS, PCDHAC2, RAB10, RPL22, RPL24, FARSB, DSP, ATP5F1C, RPS20, HNRNPU, CCT3, CCT4, HSP90AA1, RPS23, RPL31, JUP, GNAT1, TUBB, PHB1, PSMD2, RPN1, SERPINB5, RPL7A, MCM3, DSTN, CCT5, HNRNPA1, TUBB4B, RPL18, CCT8, RPS14, ATP2A2, PCNA, RUVBL2, RACK1, GMPS, ATP5F1D, PSMD14, KARS1, RPL27, DDX3X, RPL35, PRDX6, PHB2, PABPC1L2A, MGST1, SURF4, FLNB, YWHAQ, DLST, EGFR, RPS2, MT-CO2, SLC3A2, MAT2A, RPL17, ARF4, AHCY, AK4, RPL15, XRCC6, RPS13, PSMC3, RPS7, HSPB1, RPL12, RPS25, COPG2, SEC11A, RPS15A, SYNCRIP, TRAP1, TUBA1B, TFRC, RPL18A, MYL6, KRT1, CTPS1, MYL12A, LDHB, RPL3, RPS3A, GAPDH, PHGDH, FSCN1, CSE1L, RPL14, NPEPPS, RNH1, SLC16A3, TUBA1C, PCBP1, KRT18, EIF2S1, HRNR, RPL7, RPL6, COL1A2, XPO5, HADHA, CCT2, RPSA, ETFA, EPHA2, RPS3, MYH9, IPO5, RPL34, GARS1, A2M, RPS24, HSPA8, KRT10, RPL19, ALDOA, HNRNPH1, CTNND1, VAV2, ACADVL, DCD, KRT14, RPS18, EIF3E, TCP1, TARS1, DDX39A, VCP, RAN, KRT5, HBD, EIF3I, ATP1A3, PCBP2, TALDO1, MAGEA4, EEF1G, GPI, HNRNPA2B1, FLG2, KRT9, PKP3, OTUB1, RPS10, DDOST, CAVIN1, H2BC12, HSPD1, KPNA2, DPP3, TUBB3, H1-6, KRT19, BMP15, IGF2BP3, CANX, NUCLEOLIN, EIF2S3

Column: 41392_2021_735_MOESM5_ESM.xlsx-KYSE450-IgG-Gene
Caption: The results indicated that at least 186 proteins might interact with VAV2 (Supplementary Table **S4**)  Supplementary Table 4
Genes (81): TUBB4B, DSG3, TWF1, RPL9, KRT6B, LYZ, EIF3L, VTN, KRT5, KRT10, SLC3A2, RPL28, RPS16, DCD, TPM3, SPTAN1, MPRIP, TRIM21, EEF2, FLG2, EEF1A1, DDX5, AHSG, KRT16, DCP1A, ACTB, DSG1, IGLL5, LMO7, HSP90AB1, CAPZA1, GAPDH, CDSN, CORO1C, RPS2, HSPB1, KRT1, RPS8, RPL13, PHB2, TPM1, RPS3, ATP5F1D, MYO1A, RPS15A, SPTBN1, KRT9, TPM4, ASS1, HRNR, ALB, TUBB, RPL8, RTKN2, PCDHAC2, KRT17, TMOD3, MYH10, ACTG1, LDHB, HBD, MYH14, MYH9, TUBA1B, FLII, H4C1, DSP, KRT2, MYL6, SLC25A5, KRT6A, NPM1, RPS4X, KRT14, ABLIM1, LRRFIP2, DLST, MYO18A, HBA1, MYL12A, HNRNPM

Column: 41392_2021_735_MOESM5_ESM.xlsx-KYSE450_VAV2-Gene
Caption: The results indicated that at least 186 proteins might interact with VAV2 (Supplementary Table **S4**)  Supplementary Table 4
Genes (167): SPTBN1, WDR1, KRT17, CDSN, KRT16, MYL6, HRNR, FASN, UQCRC2, KRT8, MYH14, KRT9, MYO1B, HADHA, PCBP2, LMNA, RPL28, RPS4X, CAPZA1, OAT, PLEC, VAV2, WDR11, FLG2, RPS9, MYH10, ARF4, PDHA1, KRT5, TPM4, XRCC6, NUCLEOLIN, PHB2, RACK1, SLC25A11, CCT4, KRT14, EEF1G, HSPA1B, RPL15, EEF1A1, MYL6B, SERPINH1, ATP5F1B, MSH6, RPL27, ATP5F1A, LRPPRC, ARPC1B, COL1A1, TWF1, TPM3, VTN, MYO18A, CFL1, COPA, PDHB, ACTG1, RPL24, RPS11, HSPA8, CANX, HSPA9, RPL10, KRT10, RPL18A, HNRNPF, DLAT, ABLIM1, RPS8, MT-CO2, KRT6A, MYH9, ATP2A2, SLC25A3, SPTAN1, RPL6, DCD, YWHAZ, SLC7A5, FLII, MPRIP, ACTR3, HBD, HSP90AB1, SLC3A2, DSP, AHSG, ACTB, RPL7A, PDHX, ALB, KRT2, FLG, RPL12, RAB5A, HSPB1, RPL17, RPL3, LMO7, ATP5F1D, HNRNPM, DLD, LSM4, RPS10, RPL13, PCDHAC2, GAPDH, XRCC5, CAPZB, KRT18, COL1A2, HSP90AA1, CCT3, RPS16, HSPD1, PGD, RPL10A, ELOA, A2M, TUBA1B, HLA-DOB, EIF4A1, CTPS1, ASB7, TUBB4B, TCP1, LDHB, GSN, LDHA, EGFR, YBX1, ATP1A3, RPS3, RPL4, NPM1, SLC25A5, LRRC59, CORO1C, NUP160, TUBB, TPM1, RPS2, RPL18, RPS7, RPS13, RPN1, DSG3, RPL26, RPL14, HUWE1, COPG2, RPL8, TMOD3, TUFM, RPS25, MYL12A, EIF3L, DSC1, H1-5, LRRFIP2, PHB1, ACTG2, CCT6A, RPLP0, UBC, KRT1
